Paper: PMC12167022
Gene lists read by software from the paper's tables and supplementary files (Rummagene). Names were converted to human gene symbols, whatever the organism studied; row order is not kept.

Column: mmc1.docx-0-Primer_Name
Genes (7): CCL3, CCL5, CXCL11, CXCL9, GAPDH, IL6, TNF
